Paper: PMC9967482
Source: Rummagene, which extracts columns of genes from supplementary tables. Genes are given as human symbols even where the study used another organism, and not in the table's order.

Column: vaccines-11-00487.nxml--Unnamed_4
Genes (6): CAT, FBN2, GAA, GLYAT, SERPINA1, TSHZ1

Column: vaccines-11-00487.nxml--Unnamed_5
Genes (6): AGT, CAT, FBN2, GAA, ITGA2B, TSHZ1
